Paper: PMC4741837
Gene lists read by software from the paper's tables and supplementary files (Rummagene). Names were converted to human gene symbols, whatever the organism studied; row order is not kept.

Column: oncotarget-06-39437-s007.xlsx-APP_interactome_0_5-Predicted_Partner_Symbol
Genes (484): ASPRV1, NUMB, PSENEN, SOS1, SH2B2, TNIK, MAPK1, ATXN1, SNX9, AKT2, APLP2, DEDD, PRSS1, PRKCB, ARRB1, KRT18, EGFR, NTRK1, ERBB3, MUC1, ITM2B, TPD52L1, HSPB8, TAB1, TGFBR1, HSPA4, CASP2, ATF2, CTNNB1, SPON1, APOA1, FGB, CST3, VRK2, RASAL1, CLU, CRIPT, BBS7, AMBP, LCK, PLAT, SHC2, KCNIP3, ITM2C, CITED1, CSK, DNAH6, LRP1, PTK2, ITGB1BP1, TNFRSF21, APBA3, FRS2, NCOR2, DNM1L, ATF4, TSC1, DISC1, VLDLR, KLC1, APPBP2, ALB, CDC25C, CDK17, MAPK8, PAK2, SERPING1, STUB1, INPPL1, KDR, PSEN2, VRK1, NFKB1, SUPT5H, MBP, SPARC, CDC37, MAPK8IP2, GART, CDK18, RTN4R, CLSTN1, YWHAG, SRGAP3, ABL2, ADAM22, CASP6, BCAP31, AKT1, MAP4K3, SRC, IKBKE, ASAP2, WWTR1, LRP8, TNF, APBB3, CPE, TJP1, PCBD1, SHC4, TRAF6, MAPK11, UTP14A, TRAF1, CELA1, SEMA4C, MAP2K7, ETS1, COPS5, TEK, DLG1, PLD2, GABBR2, MET, PIN1, IRS2, SERPINA4, RAI14, LRP2, LINGO1, DAB2, NR3C1, CDC25A, RIPK2, KLK3, DAB1, LCP2, BCL3, HP, DNAH12, TUBB4A, SYNJ2BP, IKBKB, HSPA1B, RIPK1, ICAM5, PID1, IL2, PDIA6, TP53, MAP2K4, AATF, S100B, NSF, DLG4, PACSIN1, CHUK, CHRNA7, SPARCL1, TNFRSF1B, FOSL2, BTK, PTPRN, STAU1, A2M, CANX, FLOT1, GRIK2, HSP90AA1, PDGFRB, HSP90AB1, ACHE, UBQLN1, SNCA, PRRC2A, YWHAB, CNTN1, NEFM, MAPKAPK2, AMPH, TUBB, HSPB1, COLQ, GRIA2, HSD17B10, MTCH1, FANCC, TUBB2B, MAP3K14, APOE, GZMB, RPS6KA3, GRIN1, MAPK10, CDK16, SIK3, PRKACB, CTNND2, STXBP1, ITK, IRF8, TGFBR2, PPP1R2, ACTA1, IKBKG, SH3KBP1, SERPINB4, RUNX2, RAF1, KCNJ12, GFAP, AXL, GUCY1B1, FOSB, PLP1, PIM1, MAPK9, PPIB, CALU, HSPD1, SIK1, APOB, RUNX1, CASP7, BCL2, KRT8, NDN, ERP44, PAK1, EP300, BCR, CD247, RELA, MAP3K1, SIRT1, HSPB2, CRYAB, STAT3, XIAP, SQSTM1, ITSN1, GAB2, FLT4, TGFB2, FLNB, EIF2B5, APH1A, PIK3R1, TAB2, UCHL1, MAP2K6, DFFA, TBK1, SMAD2, TNFRSF10A, CRK, PTPN11, HOMER2, DEDD2, NFASC, ITGA3, CASP10, ATN1, BID, SH3GL2, ATF7, CSNK2A2, DNAH1, THY1, NID1, DYNLL1, NOS3, MAP3K5, NOTCH1, IRS1, JUND, CSNK2A1, CAMK2A, FANCA, GSN, BACE2, TSC2, SHANK2, TAP1, MAP3K6, SHCBP1, KLC4, HOMER3, DAXX, BAG4, BACE1, CASK, MAP3K3, PDIA3, MAP2K3, VIM, CLSTN3, PAX6, SPTAN1, MCL1, NGF, CDKN1A, ILK, TRADD, NEFL, HSPA8, FOSL1, PTPN1, RPS6KB1, MAPK8IP3, IL1B, ABL1, BEX3, STK25, NBL1, PPP2R2B, JUN, FSCN1, DOK1, DNM1, MYT1, GSAP, IQGAP1, YWHAQ, CASP8, DNM3, MARK1, TP53BP2, ELK1, RIPK3, GEMIN5, MAPK14, WNK3, PGA5, DNAH14, GULP1, NOTCH2, KIF5A, TGFBR3, LMNA, BIN1, DEAF1, PEA15, STX1A, DNM2, KIF5C, TUBA4A, GRIN2C, DNAH3, APAF1, KIF5B, UBE2I, YWHAZ, FAT1, STAT1, TUBB4B, CDH1, NUCLEOLIN, PLEC, NCSTN, RB1, GSK3B, HRAS, PRKD3, YAP1, YWHAE, MED28, PSEN1, NAPSA, SGK3, MAP3K2, NGFR, HSP90B1, ACIN1, BCL2L1, PTPN6, TNFRSF10B, REL, SPTBN1, SHC3, JDP2, ERBB2, TRAF2, RCN2, SNRK, CTSD, BAG3, NCOA1, AR, SERPINA3, CBL, FKBP8, FLOT2, TNFRSF1A, NFKB2, ROCK1, KIF1B, EVL, GABBR1, AP2M1, DLG3, BLNK, APBA2, ATF3, ATP2B2, MAT1A, GSK3A, INPP5D, CDKN1B, FOS, APLP1, ACTG2, RELB, MAP3K7, AXIN1, MAGED1, RB1CC1, HSPA5, APBB2, MAPK12, ARRB2, GRIN2D, SYT11, MAPK8IP1, APBB1, WEE1, PTGES3, CDK1, ACTB, MAP2K1, ITM2A, NCAM1, PDGFB, CXCL8, NF1, COL25A1, TUBB2A, LCAT, GNAO1, BIRC3, PLCG1, CSF2RB, PTK2B, BIRC5, SHC1, PSME3, BLMH, PGC, CDK5, BAG1, ZNF24, CFLAR, SP1, APBA1, GANAB, SMAD3, CD22, CRYAA, PRKN, FYN, GAB1, CASP3, TGFB1, ERBB4, H2AX, KLC2, HYOU1, PKMYT1, NOS2, DLGAP1, CAT, BCL2L11, DNAH7, KIF6, MYC, HSF1, NFYA, DYRK1B, EPB41L3, DNAJC1, ACTG1, PRKCD, OAT, PRKACA, NLGN1, CALR, TBP, EIF2S1, FKBP4, FLNA, YWHAH, PLD1, GRB2

Column: oncotarget-06-39437-s007.xlsx-TAU_interactome_0_5-Predicted_Partner_Symbol
Genes (368): PRKCD, CD247, HCFC1, LRP1, MAPK8IP2, ESR1, GPR37, RAF1, IRS2, MAPK8IP3, DNM1, NCAM1, REEP2, KRT18, APOA1, EIF2B5, IGBP1, CCT2, AJUBA, TPD52L1, IKBKG, DISC1, PIN1, KIF5B, PRKCI, KIF1B, BICD1, PAK2, ATXN1, AATF, NEUROD2, MARCKS, INA, HSP90AA1, MAP3K14, STRIP1, RIPK1, MAPK14, POLR2J, GRIA2, GABARAP, WASF3, HSP90AB1, HAP1, TAGLN3, PDC, SV2B, NEDD4L, SRC, AR, STAU1, NEFH, PHKG1, GFAP, PRKCB, LARP1, KIF23, MOAP1, ACHE, TUBB2B, KCNB1, SIK3, CASP6, EDC3, NMNAT2, PRKCQ, LCK, DEAF1, CBL, ATP6V1G2, SLC17A7, STK11, TTYH1, SNCA, STRN, MARK3, S100B, RPS6KA3, GRIN1, CAMK2A, RAB6A, KLC1, CDK14, SHC1, STUB1, CDC25B, SPTAN1, BCAP31, DNAJB1, PAFAH1B1, LYN, SLC1A2, NSF, SNTA1, HSPA8, ELAVL4, FOXO4, SNAP25, MOB4, APBA2, CASP10, GABBR2, CLIP3, SGO1, TUBB, BAD, CDC25C, RB1, ARRB1, GRIN2B, COASY, PPP2R1B, BBS4, IQGAP1, MAP1LC3A, BIRC7, DYNC1I1, ING1, SYK, TRAK1, SH3GL2, GAP43, AKAP13, LMTK1, TRIP13, RALGPS2, STK25, NUCLEOLIN, TJP2, DFFA, NCAN, KCNK3, KIF5C, BAG1, A2M, ACTL6B, STK38, HSPA1B, KIAA0930, PRKCZ, YWHAH, AKT3, CASC3, ESR2, CDC37, ERBB2, HSPA4, CTSD, LRRK2, STRN3, MAP2K6, SYT1, GSN, PKN1, FOXO1, RUNDC3A, CSNK2A1, THAP3, APBB2, MAPK8, SNAP91, RELA, MCL1, AKT2, EGFR, PPP2R5D, YBX1, PTPRA, PARD3, PPP2R2B, DCX, BRAF, ARRB2, MST1R, AXIN1, CRYAB, TRAF2, GNAO1, ARHGAP32, LIMK1, MTOR, PRKN, OGT, TNK2, BSN, CDK16, NKX2-2, STK4, DCTN1, CDK18, SLC12A5, PAWR, CCDC85B, NEFL, TAB1, APOE, GABARAPL2, MAP3K3, MUC1, CAMTA1, PINK1, FYN, GSK3B, SHC3, APBB1, ACIN1, TPPP, HDAC4, PSEN1, EIF2S1, APC, PEA15, GSK3A, MAP3K5, RIN1, CRY2, MAP3K11, CCT3, CLASP2, RAI14, SV2A, TSPAN7, TP53, GAB2, ILK, PPP2R5B, G3BP1, VAMP2, HP, HSPBP1, PRKAR2A, CSNK2B, MAPK12, VIM, OLIG2, FAIM2, PPFIA4, AKT1S1, RPS6, PGAP4, CCT8, APBB3, CASP8, ADAM22, DOCK3, YWHAE, S100A1, YWHAZ, IKBKE, ANK2, SLC1A3, TNFAIP3, CDH10, OLFM1, HSPD1, SORBS2, MAPKAPK2, ARNT2, ADD2, RPS6KB1, CDKN1A, MAP1LC3B, EIF4B, TNFRSF1A, CCT7, ABAT, MAPK8IP1, ATP1A3, MAPK10, PPP1R9A, LRP2, CDK1, NBR1, CDC25A, PPP2R2A, WNK3, MAP3K7, DNM3, FCER2, BCAR1, TLX1, BMERB1, EPS15, APLP1, CDK5R1, RTN1, CLCN4, CTNND2, GRB2, CA12, LCP2, ATP1A2, PTK2, CCT5, PSEN2, FSCN1, CDK5, CELSR2, STXBP1, HPCA, TSC2, TSC1, MBP, PRKACA, ATP2B2, CNTNAP1, HNRNPU, KCNJ4, CLIP1, BCAN, TRAF6, CCT6A, SGK3, PNMA2, MARK4, MAPK1, BCL2, CDK17, OMG, CAMK2B, ACTB, SQSTM1, RGS3, PKN2, EEF1A2, MDM2, WEE1, MAPRE3, CSPG5, OPCML, FOXO3, APP, GRM3, XIAP, CHRNA7, THRA, YWHAB, KCNQ2, MAPK9, SCN3B, ASTN1, LRP8, GPM6A, SYT11, YWHAG, GNAZ, DTNA, CASP3, WDFY3, MAPK3, AKT1, EPB41L3, PDPK1, TAOK1, APLP2, ALB, MARK2, MARK1, KIF3C, PAK1, NFKB1, UCHL1, DLG4, PPP2R1A, CDKN1B, DCTN3, SIM2, ADD1
